Paper: PMC7769200
Source: Rummagene, which extracts columns of genes from supplementary tables. Genes are given as human symbols even where the study used another organism, and not in the table's order.

Column: ott-13-13211.nxml--Gene
Caption: in A2780 and A2780/PTX were dramatically different and that RAB17 high expression ranked first (**Table 3**)  The Up-Regulated and Down-Regulated Genes of A2780/PTX vs A2780 are Arranged According to the Ratio Change of the Microarray Datalog2 (Ratio)RAB34RAB31RAB32RAB6BRAB39ARAB39BRAB27ARAB24
Genes (8): RAB15, RAB17, RAB20, RAB27B, RAB3IP, RAB44, RAB7B, RABL3

Column: ott-13-13211.nxml--Down-regulated_gene
Genes (8): RAB24, RAB27A, RAB31, RAB32, RAB34, RAB39A, RAB39B, RAB6B
